Paper: PMC12855859
Gene lists read by software from the paper's tables and supplementary files (Rummagene). Names were converted to human gene symbols, whatever the organism studied; row order is not kept.

Column: 41467_2025_66153_MOESM3_ESM.xlsx-Supplementary_Data_4-Gene
Genes (36): LRRC27, RIMBP2, GALNT9, SNX9, FOXK2, ANO2, BTNL9, PTPRN2, TMEM163, DOCK1, DPEP1, RTEL1, FMN2, COL23A1, EXD3, SERINC2, TEX19, RPH3AL, EHMT1, PAK2, DCLK2, SIGIRR, TUBGCP5, PLEKHG4B, TTC34, MBD3L3, MUC19, DLEC1, INPP5A, YBEY, NOC4L, CACNA1C, LMF1, JAG2, FAM120B, ZDHHC20
